Paper: PMC9669500
Source: Rummagene, which extracts columns of genes from supplementary tables. Genes are given as human symbols even where the study used another organism, and not in the table's order.

Column: mmc2.xlsx-Sheet1-Unnamed_2
Caption: 1A. 1,850 proteins were identified on the RPE surface using CSC technology (Figure S1B; **Table S1**)  Table S1. Identified proteins on the RPE surface using CSC technology, related to Figure 1
Genes (1805): GEMIN5, HEPH, STRA8, MC1R, IL23R, DYNLT1, VCAN, HSPH1, GPNMB, SHOX, IBTK, STIM2, TGFBR2, XRRA1, ENDOD1, FLT4, OSER1, RIC8B, TDP2, RAB5A, ITSN2, IDNK, COL7A1, PCDHAC2, FAS, ZAP70, RAB5B, GNB1, NSUN2, PRDX5, PSMD12, ZNF571, SLC4A2, SSR3, TP63, CTR9, BRCA2, WFDC3, NRXN2, KMO, RNF111, SSC5D, GPR135, YIPF7, CYBRD1, NME7, ELF3, SCRIB, CFAP46, PSMB6, POMGNT2, PC, EZHIP, HECW2, PRIMPOL, C1orf50, ENO1, SCN5A, PYM1, EVI2A, MPPED2, ARHGEF5, ZNF43, FBXO28, AMD1, IQGAP3, TSKS, RBKS, F8A3, ANKRD30B, FAT3, MEGF8, PLPPR4, RBFA, RAB21, COXFA4L3, SLC16A14, EDN1, CRMP1, GOT1, SLFN11, AXIN2, EFCAB5, PGRMC2, TERF2, BAZ1B, NTNG1, ZNF804B, ERICH5, MNDA, SPSB2, SYNE1, PARP2, ZBTB5, CMYA5, SCAMP3, GRM6, RAB26, NME9, CFAP251, TST, TBKBP1, DAPK2, PGRMC1, CAPN3, HADHA, SLC20A1, NAIP, CTBS, CECR2, CFAP61, NF1, ANKRD52, DNAH8, DEFB132, ARL6IP1, BEND2, TANK, ANXA6, TSPAN14, PUS3, GALNT13, POR, KCNC1, MAN2B1, TCF4, GHITM, WDHD1, COPE, ZNF598, MUC17, ANKS1B, VCP, PHC1, DRAP1, ABR, NT5C1B, NDC1, DHX57, CLCN6, ANTXRL, QRICH1, HEG1, ASAP1, COL17A1, DYRK1A, WDR5B, EIF4EBP1, RAC2, PNKD, TCF7L1, CD28, TM9SF4, DTX3, RAB7A, CFAP58, GTF2IRD2B, EGLN3, SLC2A2, DYNLT5, GLE1, ASTL, ADAMTSL3, ATP2B1, KLRC4, DCAF8, IST1, SPEG, PPM1J, TEX15, PSMB8, SLC16A1, YLPM1, PDLIM1, CIRBP, PMPCB, SIPA1L2, ZNF329, ELK4, SLC26A9, PSMD4, LYST, FECH, BCL9, PTGIS, SEC11A, SIX2, TMPRSS11F, CNTN1, PRDM8, ALS2, RRBP1, MED13, P3H1, KMT2C, NBAS, LRFN2, RRM2B, SMAD3, DOCK11, GNAI2, MBOAT4, RNF14, TMCC3, NOL4, SSH2, PIK3R5, KCNMA1, MRPS22, PLRG1, HSPD1, WRNIP1, HSPA2, HSPE1, ATP5MG, GPER1, FAM76B, COBL, CNST, ANKRD31, NTM, CLCN2, PKLR, COL4A3, QSOX1, TOMM40, SHANK2, NOL4L, FH, SERPINB12, PREPL, VAPA, ROS1, FAM162A, NR4A3, TRIM6, HPS3, POLA1, PTMA, LRRK2, TXK, MAGI1, DHCR7, FTL, PLXNB3, EMD, ANKLE2, ICOSLG, OR7A17, UBR3, RUFY3, RTKN2, TEX11, USP3, ZNFX1, ZNF101, ARHGAP5, DNAI4, RAVER2, SHBG, ATP6V1G1, MAGT1, IPO9, DCAF1, TNK2, CNTNAP2, SIN3B, SGSH, ZNF718, BNIP3L, UBQLN4, TKFC, TEX101, PHF8, SMDT1, MAFF, CS, IRAG1, LIMS2, SLC22A8, SGK1, MBOAT7, PLAA, PAFAH1B1, HMGCR, SEC62, FBF1, CEP192, TKT, TSPOAP1, UBXN2A, RP1, NBEA, MCF2L, OR4F6, HSP90B1, GFRA2, MTCL2, FOXN4, ZNF621, ZC3HAV1, PTS, MCCC2, ATRX, DECR1, DDX19A, RAB1B, PPP1R12A, NUAK2, IFT52, RACK1, SLC12A7, DAGLB, KDM5C, ZNRF3, STARD9, LRFN4, CHAT, AIRIM, MTDH, SASH1, DNAH7, PROK1, PCDH15, PPOX, NLRC4, TMBIM6, GATD3, PEG3, NDRG4, NVL, NRG1, ALDOB, GCSH, HECTD1, RMND1, MYL6, TECPR1, EREG, EME1, LGALS9, TLK1, TFRC, KMT5C, SETD5, LMNA, AHCYL1, CYTH3, CCDC83, CYP3A4, KIFC2, YTHDC2, NHERF1, AGK, HSD17B12, TTLL2, PTPRT, ERP44, MAN1C1, PLD3, PKD1L1, NCKAP1L, KCTD6, AKAP4, HMCN1, MICAL2, DENND5B, PECR, YBX2, MAPRE2, TOX3, GNG5, MDN1, ADCY3, ERV3-1, ATP8B2, CCDC136, ABCA4, GGTLC2, ZIM3, KSR2, USP39, XRN1, PIAS1, GFRA1, CCSER2, KAT2A, KALRN, PRODH, RAN, RIN3, DCAF8L2, LLGL1, OR1A1, TMX2, DSTN, DHX9, MEST, SYNPO, RC3H1, FTH1, MRM3, PKM, PABPC1, TXLNG, KIF18A, HSF4, DNPEP, CD59, CHRDL2, RELN, C1orf167, DCDC2, U2SURP, NCOA7, PTPRF, MYLK3, ENOX1, AKAP12, ARID1B, BMP7, MAP4, TTBK1, RDX, DORIP1, PLXDC2, SOD2, NDUFS5, PRKDC, RAB1A, JAK2, F2RL2, DNAJC3, MGA, AIFM1, ZFC3H1, ATP1A1, GNA12, ACOX1, TAF1L, CDH11, UBAC1, SKIDA1, PIK3C2G, GUCY1B1, ZNF559, R3HCC1L, MYO9B, CCDC191, DCDC1, TEX264, SORBS1, MASTL, ANKEF1, IGSF10, OSBPL3, MYO18B, LTBP2, ONECUT1, USP9X, SALL4, PALM3, RHOC, MS4A14, POLG, UBXN4, GFPT2, LPIN3, KAT6A, STAT5B, PSMC5, PSD3, DAD1, MICAL1, NDUFAF2, TPD52L1, ARHGAP11A, ZNF462, RGS22, FAM184A, ZBED1, ACSM5, ALDOA, HGH1, EPDR1, GNG12, GRIA1, PIWIL2, MPHOSPH10, PCDHB15, HNRNPK, GAPDH, AFF2, PLCL2, ZMPSTE24, CHID1, SLC25A31, PSMB3, UNC13C, APOE, CASP12, ITIH1, GLB1L2, BRCA1, YEATS2, NEB, HERC4, P4HA2, AGTPBP1, BASP1, ENTHD1, TSPAN19, SPATA46, HMOX1, EHMT1, ATP5F1A, FBN3, CYP26A1, TOP6BL, ATP5PD, MLLT10, PRDX3, NSD1, R3HDML, GGTLC1, DNAAF1, UTP14C, SPTBN1, SCPEP1, KRABD5, ZC3H11D, RHOG, SLC5A2, PLIN2, TREML4, PTDSS1, ATXN10, PURA, IMPACT, ZNF646, PBX1, WASF1, MYH1, TAF4, MYO19, EXO1, TPO, OTUD6B, SLC4A4, NONO, AP2A2, KREMEN1, AIMP1, MT-CO3, PCDHGB5, DNAH17, NPRL3, SGCA, TGOLN2, PHLPP2, CCDC82, USO1, AGBL1, USP13, ZC3H12B, OTOA, TM4SF20, RAB35, IL17A, ZBTB8B, GALNT16, TADA1, DSE, POFUT2, FNDC4, ATF7IP2, TAB1, PLA2R1, RHBDL2, HMMR, CREM, ITGB4, ZDHHC8, UGP2, SULT2B1, ZNF341, TDRD1, POLR2F, ZNF560, CEP250, TBXA2R, PANK2, THSD7B, APOBEC3D, FYTTD1, CLIP1, LAYN, CDH12, PCSK5, FBXW10B, ARB2A, FBXO44, PBRM1, YWHAE, SUCLA2, BSN, HECA, TTLL9, TPM2, SCAF1, URI1, CANX, ATF6B, DHX8, CALR3, DCAF6, OSBPL6, SGO2, SLC6A15, MIA3, GAS1, CRAMP1, DNAJB11, MARF1, TRANK1, ADGRV1, PDE8B, MCM3AP, NUP210L, SUMF2, DHX29, INTS3, SPEN, CCDC47, RNF214, FIBP, LRP6, KIF1B, CDX2, MSH2, ADAMTS3, ATP13A2, RMDN1, FNBP1L, CARM1, HES3, PALD1, SEC61A1, NIT2, ATP12A, GRIK1, CLASP1, WASHC4, SVIL, RORB, ATAD5, CLTB, PKP2, DDX25, OSBPL2, NUP153, LDLRAD4, MRTFA, SLC22A15, OVGP1, PPARGC1B, TMEM72, ADA, RNF8, RTN4, NENF, ERP29, SH3GL1, NOC3L, CD99, COX5A, AUTS2, FUT8, TMEM132A, DCTN4, CRHR1, MINDY2, BUB1B, NDUFS1, NUP210, CHD8, SOSTDC1, FABP2, GPR108, ZNF320, UBXN2B, SYTL1, WDFY3, PLXNA1, ZBTB12, MSN, TRPV5, ALG8, ATP6V1A, IDH1, KNL1, FLT1, HSPA9, MYLK2, SLC5A11, PPIL6, BRD8, ADNP, JADE1, EGFR, SLC6A9, ANGPT2, YTHDC1, RGS1, ASXL1, AP1S3, EAF1, BTAF1, C19orf38, HHIPL1, ATP5F1C, TGFBR3, KCNQ5, CAPZA2, C1QTNF4, GPRIN3, EIF4A2, CYP27A1, NFIB, MCU, SUCLG2, DMD, FHOD3, CDH22, ZNF568, ERLIN2, RDH12, HMGXB3, HOXC11, CYB5R3, IDH2, FOXA1, NWD1, NCOA1, EXOSC10, YIF1A, CALM2, ETS1, FOXM1, SDHA, USE1, PRAME, MYO9A, KIF5A, ZNF695, TNFSF14, EFCAB3, DUSP16, DCAF12L2, TET2, SQLE, KIR3DL3, RIBC1, LCN9, UBE4B, CACUL1, AGL, TMC2, PLD5, ZCCHC14, ZNF836, ADPGK, PSMA3, APC, SLC39A12, BRWD1, MORC4, SLC2A1, PDGFRB, ERBB4, ALG6, CSPG5, PHOSPHO2-KLHL23, CTTNBP2NL, USH2A, RPN1, SVEP1, AVL9, LTBP1, TMEM25, HSPB1, DLST, LMAN2, ANXA2, G3BP1, AQP12A, TRPC1, ADARB1, RNH1, RIPK4, MFRP, EPN3, MET, DLGAP5, HLA-C, ANXA5, C1orf35, DHRS3, CFAP54, HDAC7, WDR46, NEIL3, POLR3B, AP3M2, NCAPH, ALPK2, PPIH, FOXD3, SRPRB, CAPN8, CD276, NSF, GLT1D1, ACO2, RASGRP1, MVP, MSH4, UQCRC2, IGF1R, SPTAN1, PRND, BCAP31, HAUS5, SUPT3H, SPTLC2, OPCML, ANKRD42, ST3GAL3, SEMA3B, LRRIQ3, POLR1A, SLX4, ZNF175, FLOT1, NAPSA, DNAH14, ASB9, MAP3K5, PDLIM3, SSB, SLC6A20, SERINC4, NME1, CDC5L, ARHGEF15, USP28, ATAD3C, PCF11, AVEN, TPX2, ARPC3, LIF, UBR5, RREB1, TCHH, CAT, RUSF1, OTUD4, GPR21, DYNC2I1, DCTN1, CHD9, TAF1, NDUFS3, DARS1, VPS39, ARFGAP2, CRYZ, PSTPIP2, AQP1, MTMR8, CST3, DLG1, SUCLG1, FIGLA, MYH13, MOGS, RNF10, NDUFB4, HS6ST3, MPDZ, CIP2A, HS3ST1, TATDN2, FASN, REEP6, NOG, FANCD2, SCRT2, XPO5, MINDY4, ABCA5, FBXO30, MAPRE1, VARS1, SHISA7, NEDD4, BICRAL, STX7, PSMD2, IFT140, ZNF202, SAMD12, HSPA1B, NHS, INPP5D, TBC1D1, LDHA, ENO3, DIP2C, IL33, TMEM235, NAV2, FBXL13, ZCCHC3, TMEM205, TAF4B, NANOGP8, TRAF3, PPP1R15B, TNIP1, HLA-DMB, SAV1, TINAGL1, FAM117B, PRDX2, SEMA4D, COCH, CCDC110, TAS2R3, SMG6, ANKRD16, GPI, LETM1, CLTA, XIRP1, NR2F1, SSBP1, TLE1, CNOT10, GABBR2, PSMD1, SCARF1, EIF3D, FUS, LRRC37A2, WIZ, PROK2, ABHD11, SRMS, SDCBP, MLEC, NUP107, KCNU1, TOLLIP, MEFV, ARHGEF11, SPATA31A6, MRPL18, CREB3L2, CALR, RAB14, FOXO3, GGH, PIK3C2A, TOP3B, MMAA, NYX, TKTL1, HGD, TRIM45, PRH2, LPCAT1, CNOT3, CRTC2, WWP2, ERAP2, CTSD, C3orf18, SERPINH1, RAB8B, P4HB, MATCAP2, FAM234A, MAGED1, FRRS1, SYNGR3, RPN2, LZIC, MAPKAPK3, HAS3, PYHIN1, CSF1R, SLC5A12, DNAJC10, SMARCE1, PPFIA2, ZNF711, MESD, DNASE2, TIMM10, AQP5, BCAR1, OTUD7A, TCP11L2, SCTR, PARP14, ADRA1A, BLTP3B, SCN1A, PWP2, HSPA8, ALDH6A1, ZBTB22, DPAGT1, TULP4, COPB2, RASSF1, HIBADH, SURF4, TLE6, BTLA, SLC35B2, ENTPD8, SLC26A7, DLL4, TSPAN10, CARD11, TNRC18, REEP5, ABCA2, ABCC6, ALDOC, CAPSL, OR56A5, WASHC5, STOX2, TLR5, APLP1, LIPG, ENO2, SLC6A13, SIX1, PDPN, KIF3A, ZZEF1, TTK, SULF1, NEDD9, ZNF48, LOC100996401, BEST3, CHADL, GPATCH3, PIK3CB, FBLN5, DENND4C, L3MBTL1, AFG2A, HSD17B2, ASPH, DMXL1, NELL1, CFAP298, UGGT1, SH2D3C, TECR, ZNF132, CLMN, CITED2, COX17, NCOA2, KIAA1671, ABCA7, TRRAP, TMED1, PEX5, ZNF572, IMMT, AMER2, RAB3IP, ANK3, RNF19B, CYSTM1, CEMIP, ECHS1, RPGRIP1, CELSR1, FLOT2, PFKL, C1QBP, TMCO5A, STK3, RIMS2, CENPH, ADAMTSL1, SELENOV, SYNE2, PFKM, SCARA5, DHX58, CATSPERT, LHCGR, KIF4B, MICAL3, MEF2A, VPS35, DNAJC1, TRPM1, ELMO3, LDHC, TRIM34, DTNA, GIT1, CLGN, CST6, GART, EIF4G2, PLXND1, UCP1, PIK3AP1, PSMB5, SMPDL3B, LDHB, RSRC2, ACLY, SLC12A6, GNAS, RALGPS1, PLS3, ZNF70, RCN1, ACOX3, OSMR, SLC25A37, TNN, NOS3, SMC6, ATP5F1B, PLEC, SLC28A3, DOCK10, NRG3, WFS1, KCNJ5, NR5A2, ZNF266, TLR7, MROH2B, NIN, CTSB, HSPA1L, HIVEP1, BFAR, PTPRB, LRRC40, CREBBP, MUC4, GSTP1, ATP5ME, MARK4, LDB1, HLA-A, HSPA6, DDX27, TEAD1, CTIF, JAGN1, TFIP11, ISM1, CYP17A1, HES1, ANXA7, HACD3, SEMA6D, INTS14, PDIA3, DROSHA, PCNX3, HOXC8, GABBR1, SRP9, FAAP20, GAL3ST2, HADH, DLG2, ZNF449, CBFA2T3, TC2N, ZSCAN12, ANKRD27, PGAM5, TMED10, RIPK2, PPP1R12C, MAF, CCDC144A, GPT, LRRC53, LRSAM1, STOM, ZNF451, MDH2, MALRD1, AGPAT1, CUL1, HNRNPA0, SIRT3, CALU, SACK1G, ROBO2, ATP5F1D, OLFM4, RBM33, CHI3L1, RGR, KBTBD3, ALPK1, FCGBP, RBBP6, EZR, CAPN11, EIF3H, KNDC1, CLTCL1, HIP1, DGUOK, GALC, NCF4, ERGIC3, KTN1, FKBP2, XPO1, RAB18, GNAI3, CAPS2, PHF20L1, ZNF280D, NEMF, N4BP2, SORCS1, USP36, EPC2, PRMT8, ECE2, ITGB3BP, THAP12, OSBPL7, IKZF4, HIVEP2, MST1R, DVL3, NUCB1, PHACTR3, SLC44A3, PTPRK, PRXL2A, ADGRF5, SLC26A11, DRP2, ACTR3, JCAD, RERE, IGSF9, ARHGAP35, IMPDH1, COL16A1, TOP3A, STRBP, KLHL5, CFAP97D1, SPINT2, STIP1, STARD8, TMX1, NMRK2, ZHX1, ACP2, HMX1, ARAP3, UNC79, DNAH3, ATP10D, CNTN5, CA14, ATP1A4, ADSS1, PSMA2, MIDEAS, RBP1, EPG5, MFAP3L, CD207, AGBL5, ADAMTS20, INPP5K, ARSK, MIS12, RAB10, STAU2, EIF3L, STAM, MEGF11, SUMF1, PLK3, GPM6A, AHNAK2, BMP2, NLRP9, ANKRD62, ANKRD29, SNTB2, DGKA, KIAA0319, LCA5L, B3GNT7, QKI, SMARCD1, EIF2AK2, SACK1B, DMRTA2, KANSL1L, TMEM109, IGFBP6, ZFP36L1, PRRC2B, ZNF34, SGO1, CACNA1S, TDRD3, ANKRD36, CHGB, ARSB, EEA1, FLRT2, NEDD4L, SLC25A12, FOXO1, DIDO1, YIPF3, GARRE1, PATJ, CDK5R1, SLC12A1, SPCS3, GPR141, PHC2, SPTB, SBK1, PAPLN, FAM120B, HEXIM2, ATP1A2, UBA6, UROD, PCDHGA3, MAN2C1, UBA3, SATL1, TREML2, MYOM2, EEF2, VPS13A, NCAPH2, HACL2, ERICH3, FETUB, MCTP2, SYT14, TMEM65, SND1, DYDC1, PPIE, SIRPB1, ERAP1, FGF7, PIGA, LMAN1, FGD5, ENTPD3, LEUTX, SDCCAG8, PAX8, TSHR, PIK3CD, SAMD9L, OVCH1, FBN1, SDC3, FLT3, ENTPD4, FAM90A10, SLC25A3, PCM1, B3GNT6, NCOA4, TLR10, PRDX4, RDH5, PDZD2, NDUFA5, MRPL49, ZPR1, FBN2, SLC38A6, STAMBPL1, C1GALT1C1, NTAQ1, SORT1, IDI2, LRRC63, KCNC3, NDRG2, ASCL5, PARG, GGT5, TSSC4, CC2D1B, SLC17A4, PML, RYR3, CES5A, MROH9, EXPH5, ANKS1A, LGALS3BP, CD63, STK16, UBE2I, ZBTB20, HNRNPH3, SLC25A20, CTHRC1, PCBP2, DBR1, SEC61A2, SECISBP2L, TMEM200A, TBR1, ALDH7A1, WNK1, TSPYL2, CTNND1, GJB4, CNKSR1, FMN2, DNAH5, HSP90AA1, DVL2, PRDM4, PPEF1, CDH19, SFN, ZEB2, DRC7, SLC16A3, FBXO31, FOCAD, MRE11, RAB29, EXOC8, ALDH9A1, CXXC1, GANAB, ARFGEF3, WDR45, ANP32E, MACF1, OSBP2, PHACTR2, ACADVL, SMARCD3, RGMA, BTBD6, LPL, RALB, GPR143, NBEAL1, DENND4A, NCKAP1, TCP11, ZNF285, PNN, SANBR, RIN1, CD44, RBM22, GGT1, CARF, GML, SLC2A11, CNPY2, FPR1, AHNAK, PRKCSH, TTC3, NGFR, MIEF2, SNRK, HYOU1, GUSB, BOP1, ANHX, COL11A2, C4BPB, UCMA, RALGAPB, GLS2, TPRG1, ZNF410, ZNF333, ECI2, LSM14A, CBLL2, PLA2G6, DNAH11, ITGA7, ARHGAP1, SPIDR, MGST2, FXR2, SUGT1, TTR, ARHGEF28, USP42, GBP4, CNOT1, CYP7B1, PSMB7, PSMA7, SESTD1, PTBP3, DDX1, CLDN16, ADPRHL1, PAK1IP1, CCDC88B, DDOST, CDC20, CFAP100, PNMA8A, CD99L2, DLG3, NDUFA9, C2, PLXNB1, P4HA1, GJA8, INIP, SERPINE3, FMNL3, TSSK1B, NIPAL2, SLC3A2, SLC25A46, SIX4, GNE, CNKSR3, HSPA1A, RNF150, GLB1L3, KIF16B, KCTD2, PLCZ1, SHPRH, SENP6, RAB11A, TRIM25, ADGRA1, MT-ND2, NFASC, AGAP2, FRYL, TMEM74, ACADSB, MYL9, TUFM, PRPF31, PRR14, SMARCA5, MYH9, PCNT, CFP, RANBP9, PRKRA, TYRP1, SIGLECL1, ARHGAP31, ANXA4, CTNNB1, LRRC49, TTC21B, CTSA, ACAT2, COX6B1, ETAA1, SLC25A41, MVB12B, EFCAB13, MUS81, ZBTB1, SH3BP5, CPLANE1, KPNA5, USP53, ATP2B2, FCHO2, PSMB4, CACNA1E, ACAT1, ERI2, TBC1D23, GYG2, TSHZ3, QPRT, VIM, PPP2R2B, CYRIA, TCAF1, CEP170B, BNC1, RDH11, PIGW, PSMC4, MED7, MED12L, CYP2F1, ATP13A1, HMCES, PPIP5K2, CDHR5, C2CD3, RXFP2, CMIP, MYO1E, OGDH, PAK5, SLMAP, SYNPO2, MYRF, MUC2, RFX5, CLSTN2, VPS13D, PLEKHM1, KCNK9, RMDN2, EIF3A, TMEM248, ACSL4, TMF1, BCL11B, ERCC5, TRIM2, POU4F2, TSPAN3, UGT3A2, SNRNP200, COL6A5, UQCRB, AGA, PROKR1, GNB2, IFNA5, USP37, NALF1, PFKP, PHLPP1, NKPD1, PPP6R2, SEC23A, IFNAR1, ZFAND4, FAM199X, CD58, CARS1, PSMA1, CLK4, CAP1, ASB1, CARS2, DHX15, VPS37A, ACACB, GRIN3B, MIF, IRX5, YIPF6, VDAC1, JAML, SAAL1, CPSF2, ZNF804A, CLYBL, RHOXF1, ZFYVE21, MTCL3, SCNN1G, SIAE, ARSG, CC2D2B, OR6C2, ZNF808, PRAM1, NPHS1, BBS12, TLR1, MEGF9, CFAP97, TALDO1, SYT2, MYO7B, SH3GLB1, OTOL1, TOGARAM1, SERAC1, KCTD8, SFXN3, EYA1, HSD17B4, SOX1, PTGDS, POGLUT3, ZNF200, GLB1, TRUB1, SUZ12, PMEL, ZNF518A, TXNDC11, SCNN1B, DSC3, PSMD3, GOLGA8F, PSMA4, PGAP6, AK2, EPHX1, ABHD6, DEFA5, NEXN, IL21R, ATP6V0A4, AGAP3, ZC3H13, FLNA, BEST2, GLRX2, LRRC15, TTN, KLRF2, SP140, RSPH1, PRCC, ATP4A, P2RY13, GBF1, PRMT6, SIPA1L3, FBXL6, SNX18, TEX2, CLDN18, ATXN7, ELAPOR1, ADAMTS7, ITGA6, SLC4A5, MED1, NDUFA13, CCDC15, GOT2, NDUFV1, CSMD1, SLC12A9, MEI1, IGFN1, RSPH10B2, UNC5A, IWS1, CPT2, NLRP1, GABRA1, GRM8, RFTN1, RTN3, OPRM1, FARP1, CDH7, IARS1, SIGLEC1, ZNF471, DYNC2H1, SLC29A4, PGS1
